Paper: PMC10848945 (part 2 of 2)
Gene lists read by software from the paper's tables and supplementary files (Rummagene). Names were converted to human gene symbols, whatever the organism studied; row order is not kept.

Column: mbc-34-ar126-s002.xlsx-Shared_interactors_p97_MYOF-interactors_p97_MYOF_DSP_sig_1_and_2_median_0
Genes (41): ABCD3, ACAD9, AHNAK, CRTAP, DNAJA1, DNAJB11, ERLIN2, EZR, FSCN1, GPX8, HYOU1, KPNA2, LARS1, MYOF, NAPA, PDP1, PGRMC2, PLAA, PPIB, PSMB4, PSMC2, PSMD14, PSMD4, PSMD7, PSMD8, RAB14, RAB7A, RCN1, RNF213, RTN4, RUVBL1, RUVBL2, SEL1L, SELENOS, SERPINH1, SRPRB, TECR, TFRC, TMX1, VAPB, VCP

Column: mbc-34-ar126-s003.xlsx-p97_IP_LFQ_data-Gene_names_1_2
Genes (972): ABCD1, ABCD3, ABI1, ACAA2, ACACA, ACAD8, ACAD9, ACADM, ACADVL, ACAT1, ACAT2, ACBD3, ACLY, ACO2, ACOT13, ACOT9, ACSL3, ACTB, ACTL6A, ACTN1, ACTN4, ACTR2, ADAR, ADRM1, AGL, AGO2, AGO3, AGPS, AHCY, AHNAK, AHNAK2, AIFM1, AKAP8, AKAP8L, AKR1C2, ALDH18A1, ALDH1B1, ALDH3A2, ALDH7A1, ALDOA, ALYREF, AMBRA1, AMFR, ANKFY1, ANXA1, ANXA11, ANXA3, ANXA5, ANXA7, APMAP, APOL2, ARCN1, ARF4, ARFGAP2, ARFGAP3, ARG1, ARID1A, ARID1B, ARL2, ARMCX3, ARPC2, ARPC3, ARPC5, ASPH, ASPSCR1, ATAD3A, ATL2, ATL3, ATP1B3, ATP2A2, ATP5F1A, ATP5F1B, ATP5F1C, ATP5F1D, ATP5PB, ATP5PD, ATP5PO, ATP6AP1, ATP6V1A, ATXN2L, AUP1, BAG2, BAG4, BASP1, BCAP31, BCKDHA, BCKDK, BCS1L, BSG, BUB3, C1QBP, CAD, CALD1, CALML5, CALR, CALU, CAMSAP2, CAND1, CANX, CAP1, CAPRIN1, CAPZA1, CARM1, CASP14, CAT, CAV1, CAVIN1, CAVIN3, CBS, CCAR2, CCDC47, CCDC51, CCT2, CCT3, CCT4, CCT5, CCT6A, CCT7, CCT8, CD44, CDKN2AIP, CFL1, CHCHD3, CKAP4, CLIC1, CLPB, CLPP, CLPX, CLTC, CLU, CNN2, COL12A1, COL4A2, COL5A1, COLGALT1, COPA, COPB1, COPB2, COPE, COPG1, COPG2, COPS3, COPS4, COPS5, COPS6, COPS8, COPZ1, COX4I1, CPNE8, CPS1, CPSF1, CPSF6, CPSF7, CPT1A, CRBN, CRTAP, CS, CSE1L, CSRP1, CSTF1, CSTF3, CTNNA1, CTNND1, CTPS1, CTPS2, CTSD, CTSZ, CTTN, CUL1, CUL2, CUL4A, CYC1, DAP3, DARS1, DARS2, DAZAP1, DBN1, DCAF1, DCD, DDB1, DDOST, DDX1, DDX17, DDX21, DDX28, DDX42, DDX46, DDX5, DECR1, DERL1, DHCR7, DHX15, DHX30, DHX9, DIABLO, DLAT, DLD, DLST, DNAJA1, DNAJA3, DNAJB11, DNAJB12, DNAJB14, DNAJB2, DNAJC10, DNAJC13, DNM1L, DPF2, DPM1, DPYSL2, DPYSL3, DSC1, DSG1, DSP, DSTN, DUT, DYNC1H1, DYNC1I2, ECH1, ECHS1, EDIL3, EEA1, EEF1D, EEF1G, EEF2, EFTUD2, EHD2, EIF2S1, EIF3A, EIF3B, EIF3E, EIF3F, EIF3H, EIF3I, EIF3L, EIF4A1, EIF4A3, EIF4B, EIF4G1, EIF4H, ELAVL1, ELOB, ELOC, EMC1, EMC2, EMD, ENDOD1, ENO1, EPPK1, EPRS1, ERAL1, ERGIC1, ERGIC2, ERGIC3, ERLEC1, ERLIN1, ERLIN2, ERP29, ERP44, ESYT1, ESYT2, ETFA, ETFB, EWSR1, EXOSC2, EXOSC4, EYA4, EZR, FAF1, FAF2, FAM120A, FAM8A1, FAP, FASN, FASTKD2, FASTKD4, FBLN5, FDPS, FH, FKBP10, FKBP4, FKBP9, FLNA, FLNB, FSCN1, FTH1, FUBP1, FUBP3, FUS, G6PD, GADD45GIP1, GALNT2, GALNT7, GANAB, GAPDH, GBA1, GBE1, GCDH, GCN1, GET3, GFM1, GIPC1, GLG1, GLIPR2, GLS, GMPS, GNAI2, GNB2, GOLGA2, GOLGA3, GOLPH3, GOSR2, GOT2, GPD2, GPI, GPN1, GPS1, GPX8, GRHPR, GRN, GRPEL1, GRSF1, GSTK1, GSTP1, GTF2I, GTPBP10, HACD3, HADHA, HADHB, HDAC2, HDLBP, HERPUD1, HGS, HLA-A, HMOX2, HNRNPA0, HNRNPA2B1, HNRNPA3, HNRNPAB, HNRNPC, HNRNPD, HNRNPDL, HNRNPF, HNRNPH1, HNRNPH2, HNRNPH3, HNRNPK, HNRNPL, HNRNPM, HNRNPR, HNRNPU, HNRNPUL1, HPRT1, HSD17B10, HSD17B4, HSDL2, HSP90AA1, HSP90B1, HSPA4, HSPA5, HSPA8, HSPA9, HSPB1, HSPD1, HSPE1, HSPG2, HSPH1, HUWE1, HYOU1, IARS1, IARS2, IDH3A, IDH3B, IGF2BP1, IGF2BP3, IGF2R, IKBIP, ILF2, ILF3, IMMT, IMPDH2, IP6K1, IPO5, IPO7, IQGAP1, ITGA11, ITGB1, ITGB4, ITPR1, IVD, JUP, KARS1, KHDRBS1, KHSRP, KIF4A, KIF5B, KIF7, KLHL13, KLHL22, KPNA1, KPNA2, KPNB1, KRT1, KRT18, KTN1, L1CAM, LANCL1, LARP1, LARS1, LARS2, LASP1, LDHA, LDHB, LEMD2, LGALS1, LGALS3BP, LIMA1, LMAN1, LMAN2, LMNA, LONP1, LOX, LOXL2, LPCAT1, LRP1, LRPPRC, LRRC59, LSS, LUZP1, LYZ, M6PR, MACROD1, MAGED2, MAGT1, MAP1B, MAP4, MAP7, MARCKS, MAT2A, MAT2B, MATR3, MBNL1, MCAM, MCAT, MCCC2, MCM2, MCM3, MCM4, MCM5, MCM6, MCM7, MDH2, ME2, MRPL1, MRPL11, MRPL13, MRPL14, MRPL15, MRPL16, MRPL17, MRPL18, MRPL19, MRPL20, MRPL21, MRPL22, MRPL23, MRPL3, MRPL37, MRPL38, MRPL39, MRPL4, MRPL43, MRPL46, MRPL47, MRPL48, MRPL49, MRPL9, MRPS11, MRPS15, MRPS16, MRPS18A, MRPS18B, MRPS2, MRPS22, MRPS23, MRPS25, MRPS26, MRPS27, MRPS28, MRPS30, MRPS31, MRPS34, MRPS35, MRPS5, MRPS6, MRPS7, MRPS9, MSN, MT-CO2, MTDH, MTERF3, MTHFD1, MTHFD1L, MVP, MYH9, MYL6, MYO1C, MYO1E, MYOF, NACA, NAGK, NAPA, NASP, NCBP2, NCLN, NDUFS1, NDUFS3, NFS1, NGLY1, NIPSNAP2, NNT, NOA1, NONO, NPLOC4, NPM1, NQO1, NSFL1C, NSUN2, NSUN4, NT5DC2, NUB1, NUCLEOLIN, NUDC, NUDT21, NUMA1, NUP155, NUP160, NUP210, NUP214, NUP43, NUP88, OGDH, OGT, OS9, OSBPL3, OXCT1, P3H1, P3H3, P4HA1, P4HA2, P4HB, PABPC4, PABPN1, PAICS, PALLD, PAPSS1, PARP1, PC, PCBP1, PCID2, PCMT1, PCNA, PCYOX1, PDAP1, PDCD6, PDCD6IP, PDE12, PDHA1, PDHB, PDHX, PDIA3, PDIA4, PDIA6, PDP1, PDPR, PDXK, PEF1, PFKP, PFN1, PGK1, PGRMC1, PGRMC2, PHB1, PHB2, PHGDH, PHLDB2, PKM, PLAA, PLD3, PLEC, PLOD1, PLOD2, PLOD3, PLS3, PMPCB, PNMA2, PNP, PNPT1, PODXL, POFUT2, POLDIP2, POLR2A, POLR2B, POLR2C, POLR2E, POLR2H, POLRMT, PON2, POR, PPIA, PPIB, PPP1CA, PPP1CB, PPP1R12A, PPP1R7, PPP2R1A, PRADC1, PRDX1, PRDX2, PRDX3, PRDX4, PRDX6, PRKAR1A, PRKCSH, PRKDC, PRMT1, PRMT5, PRMT6, PRPF19, PRPF3, PRPF39, PRPF6, PRPF8, PSAP, PSMA1, PSMA2, PSMA3, PSMA4, PSMA5, PSMA6, PSMA7, PSMB1, PSMB3, PSMB4, PSMB5, PSMB6, PSMB7, PSMC1, PSMC2, PSMC3, PSMC4, PSMC5, PSMC6, PSMD1, PSMD11, PSMD12, PSMD13, PSMD14, PSMD2, PSMD3, PSMD4, PSMD5, PSMD6, PSMD7, PSMD8, PSME3, PTBP1, PTCD2, PTCD3, PTRH2, PUF60, PXDN, PYCR1, PYCR2, QKI, RAB10, RAB14, RAB18, RAB1B, RAB32, RAB3GAP2, RAB5A, RAB5C, RAB7A, RABL3, RACK1, RAD23B, RAD50, RAE1, RALY, RAMAC, RAN, RARS1, RBBP4, RBM14, RBM17, RBM39, RBX1, RCN1, RDH11, RECQL, REEP5, RFC3, RFC4, RFC5, RNF170, RNF185, RNF213, RNF5, RNMT, RPA1, RPL11, RPL22, RPL27, RPL30, RPL35A, RPL7, RPN1, RPN2, RPS11, RPS12, RPS13, RPS14, RPS15A, RPS16, RPS17, RPS18, RPS19, RPS20, RPS21, RPS3, RPS3A, RPS4X, RPS5, RPS7, RPSA, RPUSD3, RRBP1, RTCB, RTN3, RTN4, RTRAF, RUVBL1, RUVBL2, S100A8, S100A9, SACM1L, SART3, SCAMP3, SCFD1, SCYL1, SCYL2, SDCBP, SDHA, SEC16A, SEC22B, SEC23A, SEC23B, SEC23IP, SEC24A, SEC24B, SEC24C, SEC24D, SEC31A, SEC61B, SEL1L, SELENOK, SELENOS, SEPTIN9, SERBP1, SERPINB6, SERPINH1, SF1, SF3A1, SF3A2, SF3A3, SF3B1, SF3B2, SF3B3, SFN, SFPQ, SFXN1, SFXN3, SH3BP4, SHMT2, SLC16A1, SLC1A5, SLC25A1, SLC25A11, SLC25A13, SLC25A3, SLC25A5, SLC25A6, SLC2A1, SLC3A2, SLC7A5, SMARCA2, SMARCA4, SMARCB1, SMARCC1, SMARCC2, SMARCD1, SMARCD2, SMARCD3, SMARCE1, SMC1A, SMC2, SMC3, SMC4, SMU1, SND1, SNRNP200, SNRPA, SNRPA1, SNRPC, SNRPD2, SNRPD3, SNX1, SNX9, SOD2, SPECC1, SPTAN1, SPTBN1, SPTLC1, SQSTM1, SRI, SRPRA, SRPRB, SRRM2, SRRT, SRSF1, SRSF3, SRSF7, SRSF9, SS18, SS18L1, SSBP1, SSR4, STIP1, STOM, STOML2, STRAP, STT3B, STUB1, STX7, SUCLA2, SUCLG1, SUCLG2, SUPT5H, SVIP, SYNCRIP, SYVN1, TACO1, TAF15, TAGLN2, TALDO1, TARS1, TBL2, TCERG1, TCP1, TECR, TFB1M, TFB2M, TFG, TFRC, TGFBI, THEM6, THOC6, TIA1, TIAL1, TIMM44, TIMM50, TKT, TLN1, TMED10, TMED9, TMEM259, TMEM33, TMOD3, TMPO, TMUB1, TMX1, TNPO1, TNRC6A, TNRC6B, TOMM70, TOP2A, TPI1, TPM1, TPM3, TPM4, TPR, TRAFD1, TRAP1, TRIM21, TRIM26, TRIM28, TRIP13, TRMT10C, TRNAU1AP, TRUB2, TUBA1B, TUBA4A, TUBB, TUBB4B, TUBB6, TUFM, TXNDC5, U2AF2, U2SURP, UBA1, UBAC2, UBAP2, UBAP2L, UBE2J1, UBE4A, UBE4B, UBL4A, UBL7, UBQLN1, UBQLN2, UBQLN4, UBR4, UBXN1, UBXN2A, UBXN2B, UBXN4, UBXN6, UBXN7, UBXN8, UCHL5, UFD1, UGGT1, UQCRC1, UQCRC2, USO1, USP14, USP5, USP9X, VAPB, VARS1, VARS2, VAT1, VCL, VCP, VCPIP1, VDAC1, VDAC2, VIM, VPS35, VTI1B, VWA8, WASF2, XRCC5, XRCC6, XRN2, YARS2, YBX1, YLPM1, YME1L1, YTHDF2, YTHDF3, YWHAB, YWHAE, YWHAG, YWHAH, YWHAZ, ZC3HAV1, ZFR, ZNF207, ZNF326, ZNF451

Column: mbc-34-ar126-s004.xlsx-MYOF_IP_LFQ_data-Gene_names
Genes (1448): A2M, AASDHPPT, ABCB6, ABCB7, ABCC1, ABCD1, ABCD3, ABI1, ACAA1, ACAA2, ACACA, ACAD11, ACAD8, ACAD9, ACADM, ACADVL, ACAT1, ACAT2, ACBD3, ACLY, ACO2, ACOT13, ACOT8, ACOT9, ACOX1, ACOX3, ACSF3, ACSL3, ACTB, ACTL6A, ACTN1, ACTN4, ACTR1A, ACTR2, ACTR3, ADAM9, ADAR, ADRM1, AFG2A, AFG2B, AFG3L2, AGL, AGMAT, AGO2, AGPS, AGRN, AHCY, AHNAK, AHNAK2, AIFM1, AIMP1, AIRIM, AK2, AKAP1, AKAP12, AKR1C1, AKR1C2, AKR1C3, ALDH18A1, ALDH1B1, ALDH3A2, ALDH7A1, ALDOA, ALYREF, ANAPC1, ANAPC7, ANKFY1, ANKHD1, ANXA1, ANXA11, ANXA3, ANXA5, ANXA6, ANXA7, AP1B1, AP1M1, AP1S1, AP2A1, AP3M1, AP3S1, APEH, APEX1, API5, APMAP, APOL2, AQR, ARCN1, ARF4, ARFGAP2, ARFGAP3, ARFIP1, ARG1, ARHGEF2, ARID1A, ARID1B, ARL2, ARL8A, ARMCX3, ARPC1B, ARPC2, ARPC3, ASCC3, ASNS, ASPH, ATAD1, ATAD3A, ATAD3B, ATG9A, ATP1B3, ATP2A2, ATP5F1A, ATP5F1B, ATP5F1C, ATP5F1D, ATP5ME, ATP5MG, ATP5PB, ATP5PD, ATP5PO, ATP6AP1, ATP6AP2, ATP6V0D1, ATP6V1A, ATP6V1G1, ATXN2L, AUP1, AXL, B2M, B3GLCT, BABAM1, BABAM2, BAG4, BASP1, BCAP31, BCKDHA, BCKDHB, BCKDK, BCL7C, BCL9, BCS1L, BLMH, BRK1, BSG, BST2, BUB3, BZW1, C1QBP, C8B, CAD, CALD1, CALML5, CALR, CALU, CAMK2D, CAMK2G, CAND1, CANX, CAP1, CAPRIN1, CAPZA1, CAPZB, CARM1, CARS2, CASP14, CAT, CAV1, CAVIN1, CAVIN3, CBR1, CBX3, CCAR1, CCAR2, CCDC127, CCDC47, CCDC80, CCNK, CCT2, CCT3, CCT4, CCT5, CCT6A, CCT7, CCT8, CD59, CDC16, CDC27, CDC37, CDC42, CDC5L, CDIPT, CDK5RAP3, CDKN2A, CDKN2AIP, CDKN2C, CDSN, CFH, CFL1, CHCHD3, CHD4, CKAP4, CKAP5, CLIC1, CLN6, CLPB, CLPP, CLPTM1L, CLPX, CLTA, CLTB, CLTC, CLU, CNBP, CNN3, CNOT1, CNOT12, CNOT2, CNP, CNPY2, CNPY3, CNPY4, CNTNAP1, COA3, COASY, COL12A1, COL1A1, COL2A1, COL4A1, COL4A2, COL5A1, COL8A1, COLGALT1, COPA, COPB1, COPB2, COPE, COPG1, COPS2, COPS3, COPS4, COPS5, COPS6, COPS7A, COPS8, COPZ1, COX20, COX4I1, COX5A, COX5B, COX6C, COX7A2, COXFA4, CPD, CPNE1, CPNE8, CPOX, CPS1, CPSF1, CPSF6, CPSF7, CPT1A, CPT2, CRAT, CRIP2, CRTAP, CRYZ, CS, CSDE1, CSE1L, CSNK2A2, CSRP1, CSTF1, CSTF2, CTNNA1, CTNNB1, CTNNBL1, CTNND1, CTPS1, CTSC, CTSD, CTSZ, CTTN, CUL2, CUL4A, CWC15, CYB5R3, CYC1, CYCS, CYFIP1, DAB2, DAP3, DARS1, DARS2, DAZAP1, DBNL, DBT, DCD, DCTN1, DCTPP1, DDB1, DDOST, DDRGK1, DDX1, DDX17, DDX21, DDX23, DDX42, DDX46, DDX5, DECR1, DECR2, DHCR7, DHTKD1, DHX15, DHX30, DHX8, DHX9, DIABLO, DIAPH1, DLAT, DLD, DLST, DNAJA1, DNAJA2, DNAJA3, DNAJB1, DNAJB11, DNAJC10, DNAJC11, DNAJC13, DNAJC3, DNAJC7, DNM1L, DNMT1, DPF2, DPM1, DPT, DPYSL2, DPYSL3, DSC1, DSG1, DSP, DSTN, DTYMK, DUT, DYNC1H1, DYNC1I2, DYNC1LI1, ECH1, ECHDC1, ECHS1, ECI2, ECSIT, EDEM3, EDIL3, EEA1, EEF1B2, EEF1D, EEF1G, EEF2, EFCAB14, EFTUD2, EGFR, EHBP1L1, EHD1, EHD2, EHD4, EIF2S1, EIF3A, EIF3B, EIF3D, EIF3E, EIF3F, EIF3G, EIF3I, EIF3J, EIF3K, EIF3L, EIF4A1, EIF4A3, EIF4B, EIF4E, EIF4G1, EIF4H, ELAC2, ELAVL1, ELOB, ELOC, ELP1, ELP3, EMC1, EMC2, EMD, ENO1, EPHX1, EPPK1, EPRS1, ERAL1, ERGIC1, ERGIC2, ERH, ERLIN1, ERLIN2, ERO1A, ERP29, ERP44, ESYT1, ESYT2, ETFA, ETFB, ETV6, EWSR1, EXOC4, EXOSC2, EXOSC6, EXOSC9, EZR, FAF2, FAM120A, FAP, FARS2, FARSA, FASN, FASTKD2, FASTKD3, FASTKD4, FASTKD5, FAT1, FBLN1, FBLN5, FBXO28, FDPS, FECH, FEN1, FERMT2, FH, FIS1, FKBP10, FKBP2, FKBP4, FKBP9, FLII, FLNA, FLNB, FLNC, FLOT1, FN1, FN3KRP, FSCN1, FTH1, FUBP1, FUBP3, FUS, G3BP1, G3BP2, G6PD, GADD45GIP1, GALNT2, GALNT7, GANAB, GAPDH, GAPVD1, GART, GATAD2B, GBA1, GBE1, GCDH, GCN1, GEMIN5, GFER, GFM1, GFM2, GGCX, GIGYF2, GIPC1, GLA, GLB1, GLG1, GLS, GLUL, GMPS, GNA13, GNAI2, GNAI3, GNAS, GNB2, GNE, GNG12, GOLGA2, GOLGA7, GOLPH3, GOT2, GPD2, GPI, GPN1, GPS1, GPX1, GPX8, GRHPR, GRN, GRPEL1, GRSF1, GSR, GSTK1, GSTP1, GTF2I, GTPBP10, GYS1, H1-2, H4C1, HACL1, HADH, HADHA, HADHB, HAT1, HAX1, HDAC2, HDGF, HDHD5, HDLBP, HEXA, HEXB, HGS, HIBADH, HIBCH, HINT2, HK1, HLA-A, HLA-B, HLA-C, HMGCL, HNRNPA0, HNRNPA2B1, HNRNPA3, HNRNPAB, HNRNPC, HNRNPD, HNRNPDL, HNRNPF, HNRNPH1, HNRNPH2, HNRNPH3, HNRNPK, HNRNPL, HNRNPM, HNRNPR, HNRNPU, HNRNPUL1, HP1BP3, HSD17B10, HSD17B12, HSD17B4, HSD17B8, HSDL2, HSP90AA1, HSP90B1, HSPA4, HSPA4L, HSPA5, HSPA8, HSPA9, HSPB1, HSPD1, HSPE1, HSPG2, HSPH1, HTRA2, HUWE1, HYOU1, IARS1, IARS2, IDH1, IDH2, IDH3A, IDH3B, IDH3G, IGF2BP1, IGF2BP3, IGF2R, IGL, IGSF10, IKBIP, ILF2, ILF3, IMMT, IMPDH2, INF2, INPP5K, IPO5, IPO7, IPO9, IQGAP1, ITGA11, ITGA5, ITGB1, ITGB4, ITPR1, IVD, JUP, KARS1, KCTD12, KGD4, KHDRBS1, KHDRBS3, KHSRP, KIF2A, KIF4A, KIF5B, KLHDC10, KNSTRN, KPNA1, KPNA2, KPNA3, KPNA4, KPNA6, KPNB1, KRT1, KRT18, KTN1, L1CAM, LAMA5, LAMC1, LAMTOR1, LANCL1, LARP1, LARP4, LARS1, LARS2, LASP1, LDB1, LDHA, LDHB, LGALS1, LGALS3BP, LMAN1, LMAN2, LMF2, LMNA, LMNB1, LMO7, LONP1, LOX, LOXL2, LPL, LRBA, LRP1, LRPAP1, LRPPRC, LRRC59, LRRC8A, LUC7L3, LYZ, MAGED2, MAGT1, MALSU1, MAMDC2, MANF, MAP1B, MAP4, MAP7, MAPK1, MAPRE1, MARCKS, MARS2, MAT2A, MAT2B, MATR3, MCAM, MCAT, MCCC1, MCCC2, MCM2, MCM3, MCM4, MCM5, MCM6, MCM7, MDH1, MDH2, MDN1, ME2, MESD, MFF, MGST1, MIEF1, MIF, MLEC, MMUT, MOCOS, MOGS, MON2, MRM1, MRM3, MRPL1, MRPL11, MRPL13, MRPL14, MRPL15, MRPL17, MRPL18, MRPL19, MRPL20, MRPL21, MRPL22, MRPL23, MRPL24, MRPL27, MRPL28, MRPL3, MRPL30, MRPL32, MRPL34, MRPL37, MRPL38, MRPL39, MRPL4, MRPL40, MRPL41, MRPL43, MRPL44, MRPL45, MRPL46, MRPL47, MRPL48, MRPL49, MRPL50, MRPL51, MRPL53, MRPL55, MRPL58, MRPL9, MRPS10, MRPS11, MRPS12, MRPS14, MRPS15, MRPS16, MRPS18A, MRPS18B, MRPS2, MRPS21, MRPS22, MRPS23, MRPS24, MRPS25, MRPS26, MRPS27, MRPS28, MRPS30, MRPS31, MRPS33, MRPS34, MRPS35, MRPS5, MRPS6, MRPS7, MRPS9, MRRF, MSN, MT-CO2, MTAP, MTCH2, MTDH, MTERF3, MTG1, MTG2, MTHFD1, MTHFD1L, MTHFD2, MTOR, MTPAP, MTREX, MVP, MYDGF, MYH14, MYH9, MYL6, MYO1C, MYO1E, MYOF, MYORG, NACA, NADK2, NAP1L4, NAPA, NARS1, NASP, NCAPD2, NCBP1, NCBP2, NCKAP1, NCLN, NCOA5, NCSTN, NDUFA10, NDUFA12, NDUFA13, NDUFA2, NDUFA6, NDUFA7, NDUFA8, NDUFAF3, NDUFAF7, NDUFB1, NDUFB10, NDUFB4, NDUFB5, NDUFB6, NDUFB7, NDUFB8, NDUFB9, NDUFS1, NDUFS2, NDUFS3, NDUFS5, NDUFS6, NDUFS7, NELFB, NFS1, NHERF1, NHP2, NIBAN2, NME3, NME4, NME6, NNT, NOA1, NOMO1, NONO, NPM1, NQO1, NSF, NSUN2, NSUN4, NT5DC2, NTPCR, NUCLEOLIN, NUDC, NUDT21, NUDT5, NUMA1, NUP155, NUP160, NUP210, NUP214, NUP50, OAT, OCIAD1, OCIAD2, OGDH, OGT, OLFML2A, OPA1, OXCT1, P3H1, P3H2, P3H3, P4HA1, P4HA2, P4HB, PABPC4, PABPN1, PAFAH1B1, PAICS, PAIP1, PAPSS1, PARK7, PARP1, PARP4, PC, PCBP1, PCBP2, PCCB, PCK2, PCMT1, PCNA, PCNT, PCSK9, PDCD4, PDCD6, PDCD6IP, PDE12, PDHA1, PDHB, PDIA3, PDIA4, PDIA6, PDK1, PDK3, PDLIM5, PDP1, PDPR, PDS5A, PDXDC1, PDXK, PEBP1, PEF1, PEX1, PEX13, PEX14, PEX5, PFAS, PFDN2, PFKP, PFN1, PFN2, PGAM5, PGK1, PGRMC2, PHB1, PHB2, PHF5A, PHKA2, PHKB, PHKG2, PIGK, PIGS, PIMREG, PIN1, PITRM1, PKM, PLA2G4A, PLAA, PLD3, PLEC, PLOD1, PLOD2, PLOD3, PLS3, PLXDC2, PLXNB2, PMPCA, PMPCB, PNKD, PNP, PNPT1, PODXL, POFUT1, POFUT2, POGLUT2, POLA1, POLD1, POLDIP2, POLDIP3, POLG, POLR1C, POLR2A, POLR2B, POLR2C, POLR2E, POLR2H, POLRMT, PON2, POP7, PPA1, PPA2, PPIA, PPIB, PPIL1, PPME1, PPP1CA, PPP1CB, PPP2CA, PPP2R1A, PPP6C, PRADC1, PRDX1, PRDX2, PRDX3, PRDX4, PRDX5, PRDX6, PRKAR1A, PRKCSH, PRKDC, PRMT1, PRMT5, PRMT6, PROCR, PRPF19, PRPF31, PRPF39, PRPF4, PRPF6, PRPF8, PRPS1, PRPSAP1, PRRC2C, PRUNE2, PSAP, PSMA1, PSMA3, PSMA4, PSMA5, PSMA6, PSMA7, PSMB1, PSMB2, PSMB4, PSMB5, PSMB6, PSMC1, PSMC2, PSMC4, PSMC5, PSMC6, PSMD1, PSMD11, PSMD13, PSMD14, PSMD2, PSMD3, PSMD4, PSMD6, PSMD7, PSMD8, PSME3, PSMG1, PSPC1, PTBP1, PTCD2, PTCD3, PTGES2, PTGR3, PTPMT1, PTPN23, PTRH1, PTRH2, PUF60, PUS1, PXDN, PYCR1, PYCR2, PYGL, QKI, RAB10, RAB11FIP1, RAB14, RAB18, RAB1A, RAB31, RAB32, RAB34, RAB35, RAB3GAP1, RAB3GAP2, RAB5C, RAB6A, RAB7A, RAB8A, RABL3, RACK1, RAD50, RAE1, RALY, RAMAC, RAN, RARS1, RAVER1, RBBP4, RBBP7, RBM10, RBM12, RBM14, RBM26, RBM3, RBM39, RBM4, RBM42, RBMX, RBX1, RCC1, RCC1L, RCC2, RCN1, RCN2, RDH11, RDX, RECQL, RFC2, RFC3, RFC4, RFC5, RFX1, RHEB, RHOA, RMDN3, RNF13, RNF167, RNF213, RNF5, RNMT, ROCK2, RPA1, RPA2, RPL11, RPL12, RPL22, RPL23, RPL23A, RPL24, RPL27, RPL30, RPL35, RPL35A, RPL38, RPL5, RPL7, RPLP2, RPN1, RPN2, RPS11, RPS12, RPS13, RPS14, RPS15, RPS15A, RPS16, RPS17, RPS18, RPS19, RPS20, RPS21, RPS23, RPS25, RPS27, RPS27A, RPS3, RPS3A, RPS4X, RPS5, RPSA, RPUSD3, RPUSD4, RRBP1, RRM1, RTCB, RTN3, RTN4, RTRAF, RUFY1, RUVBL1, RUVBL2, S100A11, S100A9, SACM1L, SAP18, SARNP, SART3, SCAMP3, SCCPDH, SCFD1, SCO1, SCP2, SCRIB, SCYL1, SDCBP, SDF2, SDF2L1, SDF4, SDHA, SDHAF2, SDHB, SEC13, SEC16A, SEC22B, SEC23A, SEC23B, SEC23IP, SEC24A, SEC24B, SEC24C, SEC24D, SEC31A, SEC61B, SEH1L, SEL1L, SELENOF, SELENOS, SEPTIN7, SEPTIN9, SERBP1, SERPINH1, SF1, SF3A1, SF3A2, SF3A3, SF3B1, SF3B2, SF3B3, SFN, SFPQ, SFXN1, SFXN3, SH3GL1, SHMT2, SKIC3, SKIC8, SLC16A1, SLC1A5, SLC25A1, SLC25A11, SLC25A13, SLC25A20, SLC25A22, SLC25A29, SLC25A3, SLC25A5, SLC25A6, SLC35A4, SLC3A2, SLC7A5, SLIRP, SMAD2, SMARCA2, SMARCA4, SMARCB1, SMARCC1, SMARCC2, SMARCD1, SMARCD2, SMARCD3, SMARCE1, SMC1A, SMC2, SMC3, SMC4, SMOC1, SNAP29, SNAPIN, SND1, SNRNP200, SNRNP40, SNRNP70, SNRPA, SNRPC, SNRPD1, SNRPD2, SNRPD3, SNRPE, SNRPF, SNU13, SNX1, SNX2, SNX3, SNX9, SORD, SPAG5, SPCS2, SPCS3, SPTAN1, SPTBN1, SQSTM1, SRI, SRP14, SRP19, SRP68, SRP72, SRPRA, SRPRB, SRRM2, SRRT, SRSF1, SRSF11, SRSF2, SRSF3, SRSF6, SRSF7, SS18, SS18L1, SSB, SSBP1, SSBP3, SSR1, SSR4, STAM, STAM2, STAT1, STAT3, STIP1, STK4, STMN1, STOM, STOML2, STRAP, STT3B, STX7, STXBP3, SUB1, SUCLA2, SUCLG1, SUCLG2, SUMF2, SUPT16H, SUPT5H, SUPT6H, SUPV3L1, SYNCRIP, TAF15, TAGLN, TAGLN2, TALDO1, TAPBP, TARDBP, TARS1, TARS2, TBC1D4, TBL2, TBL3, TCEA1, TCERG1, TCHH, TCP1, TECR, TFB1M, TFB2M, TFG, TFRC, TGFBI, THAP11, THOC1, THOC2, THOC3, THOC5, THOC6, TIA1, TIAL1, TIMM13, TIMM21, TIMM44, TIMM50, TIMM8B, TKT, TLN1, TMED10, TMEM106B, TMEM109, TMEM165, TMEM33, TMX1, TMX3, TNPO1, TNRC6B, TOMM20, TOMM22, TOMM40, TOMM70, TOP2A, TOR1AIP1, TPI1, TPM4, TPP1, TPR, TRA2B, TRAP1, TRIM16, TRIM21, TRIM28, TRIP10, TRIP13, TRMT1, TRMT10C, TRMT61B, TRMU, TRNAU1AP, TRUB2, TSFM, TSLIG3A, TSLIG3B, TTLL12, TUBA1B, TUBB, TUBB4B, TUBGCP2, TUFM, TXN, TXNDC12, TXNDC5, TXNRD1, U2AF1, U2AF2, U2SURP, UBA1, UBAC2, UBAP2, UBAP2L, UBE2D3, UBL4A, UBR4, UBXN1, UFD1, UGGT1, UGGT2, UPF1, UQCRC1, UQCRC2, UQCRQ, USO1, USP14, USP5, USP9X, VAMP8, VAPA, VAPB, VARS1, VARS2, VASP, VAT1, VCL, VCP, VDAC1, VDAC2, VDAC3, VIM, VPS18, VPS26A, VPS29, VPS35, VPS45, VWA8, WARS2, WASF2, WDR1, WDR5, WDR77, WDR82, WNK1, XPO1, XRCC5, XRCC6, XRN2, YARS2, YBX1, YBX3, YIPF5, YME1L1, YTHDF1, YTHDF2, YTHDF3, YWHAB, YWHAE, YWHAG, YWHAQ, YWHAZ, ZC3HAV1, ZFR, ZMPSTE24, ZNF207, ZNF326
